Gene lists read by software from the paper's tables and supplementary files (Rummagene). Names were converted to human gene symbols, whatever the organism studied; row order is not kept.

Genes (694): GUCY1A1, OVOL1, TMEM97, HLA-DMA, FAM120B, TIE1, CLN6, ZNF84, HOXA11, SELENOM, NARS2, CAPG, TNFSF13, SLC40A1, C17orf75, NFU1, HLA-DRB1, HSPA4, NBPF1, GPR155, EEF1AKMT2, WASHC3, WNT9B, LDAH, SPMIP6, ZNF107, PPP1R1C, CASR, ACTRT3, CYP11A1, CDKL1, ATL2, GIGYF1, ERAP1, JMJD7, PHOSPHO2, CWF19L2, P4HA2, TINAG, SHBG, FAM167A, JCAD, HRCT1, THOC7, NOC3L, SLC9A8, IQGAP1, PRRT1, BTBD3, SYT13, CDK14, MMAB, PON3, NELFCD, TMEM176A, BRF1, MAP2K4, NAT8, COMP, VXN, UBE3B, FAM216A, SOX7, AAMDC, SPAG7, RPP25, FES, IMMT, NEK4, RPS10, APH1B, RHPN1, ABAT, NAA60, TPP1, DXO, SAMM50, HOPX, PTPN12, RCCD1, FGF5, LAMA1, ASNSD1, IZUMO4, DELE1, SCAMP5, CLCNKA, PNKP, NEIL2, SLC5A6, THOC5, LIMK2, STOX1, DDX25, HRH1, CBL, PABPC4, HIBCH, MTHFR, AQP1, DOCK6, PHPT1, CHMP1A, IFT70A, GAB2, TSPOAP1, HLA-B, SGCB, ATP12A, MST1, ARL3, ZNF607, ST7L, DMAC2L, TMEM127, DOCK8, FBLN5, ABHD12, SLC22A3, PCDHA7, NT5DC2, PCNX1, CCN6, POC5, CREB5, SMLR1, NMNAT2, GAS6, CSNK2B, LTBP2, COA8, UQCR10, LHX4, RALGAPA1, ELMO3, SLC2A4, RABEPK, CDK10, SMIM22, PPM1G, VARS2, CIAO1, TOP3A, TAF6, CRISPLD1, SPATA24, SAT2, GSTM1, UQCC1, RNF130, BTN3A3, ZNF500, JAM3, GSDME, SENP7, TOP6BL, ARHGEF26, MSH6, CTSA, DHX36, N4BP2L1, MED19, NDUFC1, H3C10, GNL3, ABRAXAS1, NME6, CDH16, TBX2, GTF2A1L, SLC2A4RG, PBLD, SPON1, IRF6, ACHE, WDR6, ENPEP, FAM229B, PPP2R1B, LRRC37A2, CDK1, UBA7, PCDHA10, IQCB1, ZNF668, GATAD1, FBRSL1, RHBDL1, FAF1, ERAP2, MAP3K11, PPM1M, ATF6B, PSMG4, SCRN2, ST13, STEAP1, CTSS, ECD, HOXC6, HLA-F, SNX21, PSMB9, HLA-A, SNX32, CTSW, CCDC122, TRIM59, C11orf24, MAP3K10, MKRN2, STBD1, LIFR, TMEM44, IFIT3, PDLIM4, FAM149B1, NSUN6, RIPK3, FAIM, CYP2U1, PSMD5, GOSR2, ELP5, SCN2A, ZSCAN23, ASIC1, MCCD1, PTPRJ, MKKS, NDUFAF1, SLC25A29, SLC68A1, RNF40, STARD7, PDCD6, SPATA7, SPAG5, HOXC9, ZNF311, GNLY, LNPEP, PCDH18, PIGV, PPM1E, VMA12, GSTO2, WASHC4, SPMIP5, ARHGAP42, MGRN1, ARL14EP, PDE8B, BORCS7, GEN1, NACA, CLCN6, HP, AS3MT, ANKDD1B, DNAJC22, POLR2L, CFAP119, CCDC7, KIAA0040, BAMBI, AK1, SENP3, CNN2, PNPT1, PBXIP1, ZNF7, KLB, PLA2G4B, CHEK1, ZSCAN31, CYP21A2, C19orf47, ACTR3C, PIAS1, POFUT4, C8orf58, ARL17B, MYO7A, ARNT, ACOT8, SRR, PRXL2A, SMIM19, ACE, FARSB, NME7, FAM221B, DCP2, CASTOR1, PROB1, CENPN, VCL, AGT, FKBP2, HOXB2, RBPMS2, POLDIP2, ZBTB46, TMEM42, PTRH1, VPS9D1, SLC7A7, TP53INP1, CD151, LETM2, MPI, PLCE1, ACBD4, PHACTR4, DDB2, ANKRD23, INPP1, IK, WDR41, HLA-DQB2, ZNF589, MMP7, ERICH1, PDGFD, UMOD, ADHFE1, TRAK1, ZNF891, DDX5, LIME1, PNKD, RRP15, SLC15A2, TNFSF12, MAT1A, TMEM9B, ACADM, RAB11FIP5, SPG21, RASIP1, WIPF1, GBGT1, SERPINE1, MAK16, ACVR2A, UBN1, DBNDD1, STRC, PFKM, KAT8, RRAGD, COX4I2, GRHL1, WAC, CEP68, CFAP69, C4orf36, ASB4, HLA-C, CLEC18A, ZNF714, STEAP2, ANKRD65, SFXN2, CCDC154, LRRC61, MAPKAPK3, ZNF708, VASN, BTN3A2, HLA-DQA2, TYRO3, CTSK, GTPBP10, HOXA2, PLPP5, ERI1, JKAMP, PLA2G15, TSPYL5, COX14, PXMP2, PDF, WNT3, FLT3, CMSS1, CISD2, CDK2AP1, ECSIT, DEMA1, B4GAT1, SETD9, MUL1, CRELD2, PHIP, WDPCP, NECAP2, LACTB, FHL3, ALPK3, SNF8, TSC22D4, PLXNC1, ZFAND2A, ZFP1, MAP1B, TDRD10, HOXB8, UBAP1, CLDN7, ANKH, MEGF9, BRSK2, VKORC1, ABHD4, CMTM3, AGMAT, MYOZ1, FADS1, LGALS3, BEND7, SLC5A9, H3C6, NCAPH2, CREB3L4, PRAG1, STRA8, MRPL10, HAUS8, VSIG2, ZMYND12, EIF4B, CASTOR2, NEK8, COL15A1, ZNF223, DENND2A, ARPC2, TGM2, CYP51A1, RNF152, MVK, UTP15, TSPAN14, CPLANE2, YDJC, LSS, RPL8, HOXD1, EVPLL, GTF2H2C, CLCN7, HEMK1, SPPL2B, RGS19, SMARCD1, DCAKD, HLA-DRB5, C4A, CHAC1, ABCB8, PPP1R14B, CYBRD1, GNA12, EYA4, CARMIL1, THAP3, GCH1, BDH2, PCDHA4, PRMT2IP, SLC5A11, RMI2, PRELID1, PRR15L, SMOC1, ZNG1A, PDE1A, SCAP, SIDT2, ARPC1B, GPN1, TMEM184C, ZFYVE19, APEH, ELOVL7, PSMB7, SLC17A1, RPS26, NNT, MTCH2, CBR4, CYP2C8, HHIPL1, SPG7, KYAT3, ANKRD40, CHP1, SLC22A17, KLHL42, HSPB7, PDE5A, TCF21, CD68, KREMEN1, COL21A1, PPP4R3B, CCNT2, KHDRBS2, C1GALT1, ARF4, EPM2AIP1, MPP2, TYW5, ANKRD36, LEAP2, CCNYL1, CERCAM, DNAJC9, C2orf92, ATAD3B, PLAU, DNAJC11, USP36, ARRDC1, GRAMD2A, CCDC77, ABI2, TIGD2, PLEKHJ1, SSBP4, SMOC2, UPF3A, CCDC32, IRF5, METTL26, ABCC4, IRAK1BP1, LYPLAL1, FOLH1, PHLPP2, DMWD, PNPO, FAM107A, INTS4, RAB42, ACP2, DEPTOR, GXYLT1, DIP2B, CDC16, HDDC3, NCOA7, PRMT9, ZNF34, NTAQ1, RNASEH2C, SNX16, SGSM3, LIG3, GRB10, POFUT3, ATOH7, SFTA2, ABT1, CD46, KMT5A, ATAD5, PPCDC, NMB, DNAAF8, SMIM20, GIMAP7, C3orf38, RGL3, ALDH2, CISD1, TMEM163, MKRN2OS, RAB24, HLA-DQA1, TMEM91, NRBP1, GPR135, ZFP57, QSOX1, TRPC4AP, PPP1R14A, GP2, KANSL1, ZGPAT, PMF1, ZNF638, CAPZA2, ZSCAN26, RNF5, SPATA2L, TRANK1, HMGN4, APOH, TRIOBP, CLIP3, FARP2, UBE2Q2, PSMC3, CDC25A, CNOT1, CHRNB1, GFOD1, ULK4, SCAMP2, NT5C2, GNG11, TBX18, RCC1L, ZNF318, POLI, GRAPL, NMT1, H4C11, HSD3B7, HLA-DQB1, MECR, SGSM2, ROGDI, C17orf100, UFSP1, ZDHHC18, DRC4, DIRAS3, MLH3, RPS18, SLC17A3, EFS, AQP11, MARK3, CWH43, TMEM8B, CHD2, ADPGK, NSF, LACC1, HOXC8, COG4, LY6G5C, PLEKHF1, TRIM47, CARS2, MESD, EIF2AK4, PLCXD2, TSPAN4, MLXIP, EIF3L, FGD5, ZNF676, NSG2, ZNF100, DNAJC18, SKAP1, DZIP1, AQP4, PPIC, CRIP3, ATRAID, MBOAT7, DPEP1, ZNF257, CYP3A5, WDR73, FBLN7, FHIP1B, OCIAD1, CTSO, SRA1, FOLR1, SKIC2, PRSS3, NUBP2, EDF1, CCHCR1, NPM3, WFS1, SPDYE3, NIPSNAP2, ADAM15, ADRA2B, ATP5MC1, AEBP2, RPL27A, NIP7, NOTCH4, EBF2
Column: 41467_2024_46132_MOESM4_ESM.xlsx-Supplementary_Data_6-Unnamed_4

Genes (697): MAT1A, LDAH, CLIP3, SPAG7, PNKP, BRF1, CDK1, PHIP, NAT8, FHIP1B, EYA4, CRIP3, MRPL10, CEP68, CAPG, PRELID1, C8orf58, PON3, DDX5, SNX16, KYAT3, ACHE, PDLIM4, CDKL1, POFUT4, MPI, MCCD1, CDK10, FADS1, ZNF891, ZGPAT, VXN, C17orf75, CCN3, CISD2, RNF130, SPG7, SNF8, HLA-DQA1, ZNF607, RPL8, UBN1, GATAD1, SLC22A3, RPL27A, ERI1, ECD, CNN2, WDR73, HSPA4, PCDH18, RGS19, DPEP1, TMEM91, BRSK2, FAM149B1, GNA12, UPF3A, CLCN7, CREB5, NOC3L, HLA-DQA2, OVOL1, SCRN2, PLCE1, SPDYE3, PCDHA7, CENPN, PCDHA10, ST13, ACADM, PPM1G, RPS18, UMOD, GP2, FHL3, ECSIT, FAM120B, C1GALT1, ADRA2B, NEK4, RHPN1, KIAA0040, PDE1A, CHP1, SAMM50, PRSS3, NME6, SCN2A, ARNT, NRBP1, EBF2, FOLR1, GNG11, DNAAF8, NELFCD, THOC7, RCCD1, SLC22A17, PLEKHJ1, GSDME, ZNF311, PNPO, NAA60, WDPCP, SPON1, THAP3, RGL3, SCAMP5, NIP7, EIF4B, NDUFAF1, KMT5A, PPM1M, GSTM1, PPCDC, TRAK1, CWF19L2, FAF1, PSMB7, SGCB, VMA12, ASNSD1, MKRN2OS, CSNK2B, SETD9, CHMP1A, GAS6, RAB42, GNL3, ARL17B, RNF5, SKAP1, ARPC1B, PPP2R1B, FKBP2, MESD, ZSCAN31, PPP1R14A, MLH3, HIBCH, HP, PBXIP1, NUBP2, DNAJC9, N4BP2L1, CNOT1, GPR135, CTSK, CDC25A, SMIM20, ERICH1, ZNF318, SLC5A6, TMEM97, MAPKAPK3, TINAG, NBPF1, ATL2, B4GAT1, LIMK2, GBGT1, GOSR2, PMF1, COG4, CLDN7, PLA2G4B, SIDT2, LIME1, UTP15, ABHD12, EIF2AK4, UQCR10, VCL, ALDH2, PLA2G15, BTN3A2, ZNF668, CCDC7, PLCXD2, SCAP, WFS1, ZNF589, KREMEN1, DELE1, PTPRJ, CYP2C8, TSPOAP1, MAP2K4, ERAP1, RHBDL1, KHDRBS2, SHBG, HMGN4, SERPINE1, PSMB9, KANSL1, C2orf92, GIMAP7, PPP4R3B, CMSS1, ANKRD40, MTCH2, TCF21, DOCK8, LAMA1, CTSA, CD46, MYO7A, SPATA7, IQCB1, HOXD1, PHPT1, PCNX1, TMEM163, FARSB, TMEM176A, CBR4, INTS4, HOXA2, MMP7, GEN1, PXMP2, ANKRD23, ZFP57, GIGYF1, ALPK3, JMJD7, APEH, GRB10, TMEM42, PFKM, UBAP1, FGF5, FAM107A, PHACTR4, NECAP2, SNX21, STRC, LRRC61, MKKS, DENND2A, GRHL1, ATRAID, FAM221B, AQP1, POLDIP2, TDRD10, VARS2, GRAPL, PLXNC1, CCDC77, AEBP2, HOXC9, TBX18, IQGAP1, CRELD2, PIAS1, PDGFD, BTBD3, ZNF84, FBLN5, GTF2A1L, MAP1B, HLA-A, STARD7, EPM2AIP1, DXO, TRANK1, CYP51A1, MVK, PRR15L, JCAD, WDR6, ZSCAN23, GNLY, C4orf36, ACTR3C, PIGV, CYP3A5, PRMT2IP, HSPB7, ANKH, SLC5A11, PBLD, GFOD1, SPG21, NACA, SMARCD1, ACOT8, SLC5A9, ELOVL7, PABPC4, SPATA2L, CASTOR1, ARF4, HDDC3, CFAP119, SPMIP6, CTSW, MARCHF10, GAB2, RASIP1, UBE2Q2, CCNYL1, PSMG4, IZUMO4, CWH43, ZNG1A, GPR155, PRRT1, NSF, RMI2, LIFR, CASR, ANKRD65, HAUS8, RBPMS2, CDH16, WIPF1, VPS9D1, ZNF257, STRA8, DBNDD1, SPAG5, ZNF714, TMEM8B, AS3MT, ADPGK, ACP2, FLT3, SLC2A4, COA8, H3C6, TSC22D4, NTAQ1, PLPP5, WNT9B, TNFSF13, SRR, REXO5, ZNF223, ZNF638, GPN1, IFIT3, ZBTB46, DCAKD, MARK3, HOXC6, ACE, CCDC32, MYOZ1, CASTOR2, MST1, SFTA2, HLA-DRB5, ULK4, CLCN6, FES, POLI, FOLH1, SLC17A3, COL21A1, LNPEP, TMEM44, NME7, LY6G5C, ACTRT3, STEAP2, CTSO, APOH, SMIM19, MUL1, SPMIP5, HOXC8, EDF1, SLC40A1, PNPT1, ZDHHC18, THOC5, PLAU, ADAM15, DRC4, SENP3, KAT8, DMAC2L, TAF6, METTL26, CPLANE2, CAPZA2, DHX36, NSUN6, SCAMP2, CFAP69, UBE3B, FAM167A, ELP5, HHIPL1, BEND7, TMEM9B, DEPTOR, CLEC18A, IRAK1BP1, NEIL2, FAIM, WASHC3, NMT1, AGT, ZNF107, LYPLAL1, GCH1, CISD1, TRIM59, RNF40, DEMA1, ATAD5, ADHFE1, AGMAT, MTHFR, RNF152, DIP2B, CLN6, MAP3K10, ZNF676, UQCC1, LIG3, LGALS3, AAMDC, POC5, ANKRD36, NPM3, ATP5MC1, DCP2, QSOX1, PDE5A, CDC16, USP36, HLA-B, TSPAN4, TNFSF12, ASB4, GTF2H2C, SPPL2B, ABCB8, SAT2, RALGAPA1, PRMT9, EVPLL, ZFAND2A, PTRH1, PPP1R1C, C11orf24, DOCK6, PTPN12, PPP1R14B, TOP3A, MPP2, CHRNB1, CCDC122, CIAO1, DNAJC11, TSPAN14, TMEM184C, IRF6, TBX2, ENPEP, SLC25A29, YDJC, NARS2, ROGDI, ANKDD1B, CDK14, SMOC2, FARP2, GXYLT1, CBL, WNT3, RPS26, ARHGEF26, HLA-C, ELMO3, CREB3L4, PRAG1, CTSS, WDR41, CRISPLD1, SELENOM, IFT70A, MSH6, ATF6B, ARRDC1, NMB, C3orf38, NNT, TSPYL5, NCAPH2, ERAP2, WAC, HLA-DRB1, TYW5, TGM2, VSIG2, TYRO3, JAM3, POLR2L, MBOAT7, C17orf100, ACBD4, ARL3, GTPBP10, RRP15, ATAD3B, TIGD2, MKRN2, LSS, PROB1, FAM229B, GUCY1A1, CD151, RAB11FIP5, CYP2U1, COX14, DMWD, ZSCAN26, PPIC, BDH2, TIE1, SLC15A2, C4A, RPS10, PPM1E, HLA-DQB2, FBRSL1, KLB, PDE8B, HOXA11, SPATA24, PCDHA4, HOXB8, AQP11, SRA1, ACVR2A, POFUT3, NFU1, RABEPK, SFXN2, PSMD5, ATP12A, ATOH7, HRCT1, SSBP4, AK1, DDB2, VASN, CHAC1, DDX25, PSMC3, ABRAXAS1, MMAB, LACTB, HOXB2, IK, BTN3A3, SMIM22, SMOC1, SLC68A1, HOPX, RRAGD, ST7L, CCN6, DIRAS3, NT5DC2, HSD3B7, LHX4, NSG2, CYBRD1, TOP6BL, FAM216A, DZIP1, KLHL42, TRPC4AP, LACC1, NT5C2, HLA-DQB1, RAB24, MAK16, COX4I2, MLXIP, ABHD4, CHEK1, GSTO2, RIPK3, MEGF9, ZNF708, NEK8, LETM2, FGD5, CERCAM, DNAJC22, ASIC1, ZMYND12, SYT13, STBD1, BAMBI, HEMK1, TP53INP1, LRRC37A2, ZNF7, FBLN7, ZNF100, ABT1, PLEKHF1, PDCD6, SGSM3, HLA-F, SENP7, TMEM127, UFSP1, ZFYVE19, RNASEH2C, HLA-DMA, CHD2, OCIAD1, CARMIL1, COMP, P4HA2, MAP3K20, NMNAT2, HRH1, SLC9A8, WASHC4, CARS2, MGRN1, TRIM47, PNKD, EIF3L, CCHCR1, SLC17A1, CYP11A1, H3C10, SGSM2, PRXL2A, ABCC4, IRF5, EFS, CDK2AP1, RCC1L, STOX1, TPP1, SLC7A7, CYP21A2, LTBP2, RPP25, ABI2, SKIC2, H4C11, CCDC154, MECR, NIPSNAP2, INPP1, PHLPP2, MED19, EEF1AKMT2, ZNF34, CMTM3, C19orf47, IMMT, NCOA7, VKORC1, AQP4, GRAMD2A, ABAT, COL15A1, SNX32, ZFP1, APH1B, PDF, CCNT2, LEAP2, DNAJC18, PHOSPHO2, SMLR1, STEAP1, BORCS7, NDUFC1, ARL14EP, SLC2A4RG, NOTCH4, JKAMP, ZNF500, UBA7, TRIOBP, CD68, MAP3K11, CLCNKA, SOX7, ARPC2
Column: 41467_2024_46132_MOESM4_ESM.xlsx-Supplementary_Data_6-Unnamed_6

Genes (523): CCDC77, IK, DRC4, UMOD, PMF1, TNFSF12, HLA-F, SPATA24, ABHD12, PNKD, MAP3K11, AK1, CASR, SPATA7, ECD, RNF40, MBOAT7, GRB10, GNA12, SPATA2L, MESD, PPIC, NME6, CWF19L2, DOCK8, BTBD3, CERCAM, SLC40A1, NIPSNAP2, OCIAD1, MST1, RAB24, CBR4, HOXB8, CMSS1, DNAJC22, RCCD1, CWH43, PLAU, PNPO, STRC, APH1B, ST7L, DNAJC11, POLR2L, EEF1AKMT2, SLC9A8, ASIC1, DDX25, ARPC1B, TMEM9B, DNAAF8, INPP1, WNT3, UTP15, TPP1, STEAP2, AQP4, SLC15A2, NME7, ALDH2, CTSK, SCAMP2, PRMT2IP, PBXIP1, LHX4, HOXC8, MSH6, PDE1A, ZNF7, FGD5, PCNX1, TSPOAP1, NEK8, RCC1L, SENP3, NUBP2, ANKDD1B, LGALS3, PTPRJ, PBLD, CASTOR1, TRANK1, PSMC3, BRF1, KHDRBS2, RAB11FIP5, POFUT3, ADRA2B, SERPINE1, CD68, PXMP2, RNASEH2C, ATAD3B, CYP51A1, EIF2AK4, ZDHHC18, RHPN1, RALGAPA1, MYOZ1, CFAP119, ANKRD40, COL21A1, HMGN4, PIGV, ELOVL7, NSUN6, CDK2AP1, C4orf36, HHIPL1, EPM2AIP1, PRAG1, CLCN6, MPP2, LACTB, AAMDC, PDGFD, MTCH2, SMIM22, TOP6BL, NMT1, LIME1, TGM2, LSS, MCCD1, NSF, SLC22A3, RAB42, ACTR3C, ACBD4, PPP1R14B, AGMAT, DMAC2L, DNAJC18, MRPL10, RABEPK, UQCC1, TYW5, COA8, SSBP4, STARD7, TMEM44, SHBG, NEIL2, VPS9D1, HSPB7, MAPKAPK3, GXYLT1, FHL3, ZNF223, CPLANE2, TMEM8B, DDX5, HAUS8, SFTA2, WASHC3, PLEKHJ1, PHLPP2, TMEM127, PNKP, SELENOM, PRRT1, RGS19, ABAT, PLA2G4B, PHPT1, CCNT2, LETM2, SLC17A1, CARS2, LEAP2, ZNF107, NNT, ZNF257, PCDHA7, NOC3L, CYP2U1, ATL2, TYRO3, PSMB9, SAT2, GNLY, TIGD2, SNX32, CHAC1, ZFP1, FES, CYP3A5, PPM1G, TBX2, MMP7, ASB4, PHACTR4, KAT8, ACP2, JKAMP, FAF1, ZNF714, SPPL2B, NELFCD, ATP5MC1, AQP1, WDPCP, LNPEP, ARL3, DHX36, POC5, CMTM3, NECAP2, NMB, NCAPH2, ROGDI, UBAP1, MLXIP, MEGF9, SPAG5, ADAM15, FAM107A, CREB5, TMEM97, TBX18, GP2, COMP, IMMT, CCNYL1, FAM229B, CLN6, MMAB, UPF3A, PPP4R3B, CSNK2B, CRIP3, TRPC4AP, SMARCD1, METTL26, GPN1, PHOSPHO2, ACTRT3, OVOL1, SENP7, VXN, WDR73, LY6G5C, CHEK1, JMJD7, JAM3, ST13, ACVR2A, HOXD1, GRAPL, ADPGK, RBPMS2, MTHFR, GPR155, PROB1, GAB2, AQP11, EIF3L, UFSP1, GNL3, SCAMP5, THAP3, ZSCAN26, KANSL1, CHRNB1, MUL1, DNAJC9, ABCB8, CCDC7, CCDC32, EYA4, PRMT9, ANKRD23, MGRN1, ZNF891, VCL, DELE1, MAP1B, NDUFAF1, CYBRD1, NAA60, SLC7A7, GIGYF1, SLC2A4, SPMIP5, ANKRD36, YDJC, IRF5, FAM221B, CLIP3, ENPEP, SIDT2, ZNF708, ASNSD1, ZNF607, HEMK1, ZMYND12, PLA2G15, CNOT1, CLCN7, FBLN7, POLI, C1GALT1, FOLR1, C2orf92, NFU1, PPP1R14A, AGT, CARMIL1, TMEM42, ABCC4, PLCE1, INTS4, PSMG4, PDF, ZNF100, FKBP2, USP36, FADS1, PDCD6, MLH3, HOXA11, CLCNKA, GSDME, HOXA2, SKAP1, EBF2, TIE1, IRF6, CASTOR2, PLCXD2, PPCDC, CDK10, ZGPAT, COX4I2, STEAP1, SOX7, CYP11A1, UBE3B, PDLIM4, BRSK2, CNN2, IFT70A, SPDYE3, PPP1R1C, FBLN5, LACC1, FAIM, CDH16, WDR41, WIPF1, KMT5A, MVK, ARPC2, GTF2H2C, ERAP1, ABRAXAS1, PDE5A, SAMM50, ATF6B, HRH1, LTBP2, PLPP5, NARS2, BDH2, ATRAID, C11orf24, PNPT1, MKKS, DCP2, CREB3L4, PPM1M, NSG2, GTPBP10, TRIM59, FAM120B, WNT9B, COX14, RASIP1, ARNT, CLDN7, FBRSL1, WAC, DIP2B, FARP2, SGSM3, TRIM47, SGCB, CTSO, ACOT8, MPI, ZNF676, GPR135, PTPN12, IFIT3, SLC5A6, TSPAN14, NAT8, C19orf47, ABHD4, FOLH1, CDKL1, UBE2Q2, RPS10, CCDC154, SCN2A, NCOA7, SPAG7, UBN1, ANKRD65, TMEM184C, MYO7A, ALPK3, ABT1, TNFSF13, SNX16, ZNF318, SLC2A4RG, ELMO3, MAT1A, HOXC6, APEH, RRP15, CFAP69, PRXL2A, ABI2, GRAMD2A, CCN6, ERI1, VKORC1, CHMP1A, PIAS1, RGL3, CDK14, ZNF84, RRAGD, GSTM1, CD46, ZBTB46, CEP68, PCDHA10, CBL, TRAK1, LYPLAL1, GATAD1, GRHL1, EFS, H4C11, THOC7, PLXNC1, ACHE, VMA12, C4A, QSOX1, ARRDC1, PHIP, CIAO1, SLC5A11, PON3, GNG11, SLC68A1, POFUT4, DCAKD, VSIG2, NT5C2, DIRAS3, STRA8, DMWD, ARF4, HP, TDRD10, DEPTOR, ARL14EP, LDAH, GEN1, PRSS3, LIG3, SRR, TAF6, SNF8, DDB2, NTAQ1, SYT13, POLDIP2, RIPK3, VASN, ZFYVE19, CISD2, TOP3A, GFOD1, ARHGAP42, GUCY1A1, SPG7, ERICH1, RNF130, CHP1, BAMBI, PSMB7, KIAA0040, UQCR10, SFXN2, NIP7, IRAK1BP1, SPON1, ARL17B, C3orf38, PCDHA4, SKIC2, CISD1, MED19, AEBP2, HRCT1, BEND7, NT5DC2, STBD1, CDC16, SCAP, H3C10, CYP2C8, TSPYL5, HOXB2, B4GAT1, GIMAP7
Column: 41467_2024_46132_MOESM4_ESM.xlsx-Supplementary_Data_9-Unnamed_4

Genes (524): GIMAP7, DNAJC18, FAM107A, FARP2, ATRAID, CCDC154, CDK10, LACC1, SSBP4, HOXB2, CYP3A5, RALGAPA1, CCN6, ZMYND12, UBE2Q2, PDGFD, TPP1, BRF1, PMF1, WDR41, PSMB9, CDK2AP1, FAM120B, PNKP, WDR73, PSMC3, ZNF318, MAP1B, GNLY, LYPLAL1, C19orf47, KANSL1, THOC7, ADRA2B, ZDHHC18, ADAM15, NT5DC2, DCAKD, CLCN6, MRPL10, DIRAS3, MKKS, WDPCP, PLAU, RRP15, RHPN1, LACTB, SELENOM, PRXL2A, NOC3L, ATL2, ANKRD23, GNA12, MLH3, TMEM8B, PPP1R14A, USP36, SENP3, GFOD1, PHIP, RRAGD, SPATA2L, VSIG2, SLC22A3, GSDME, TAF6, FAIM, HHIPL1, SLC2A4RG, CPLANE2, ZNF7, MED19, ACTR3C, NEIL2, VPS9D1, ARNT, PRMT9, PLXNC1, PDLIM4, TMEM42, CLN6, POFUT3, SLC2A4, MPP2, CYP11A1, SLC5A11, FAF1, NSG2, CYBRD1, IRF5, BRSK2, ROGDI, ERICH1, HOXB8, ALDH2, INPP1, RNASEH2C, PPP1R14B, COX4I2, ARF4, FOLR1, ECD, BDH2, ANKRD65, SENP7, LNPEP, PLPP5, UQCC1, TRPC4AP, PSMB7, TRIM47, GTPBP10, C4A, COX14, SCAMP5, GSTM1, WASHC3, ATF6B, EPM2AIP1, BEND7, MEGF9, FHL3, SFXN2, UQCR10, RAB11FIP5, HEMK1, CTSK, DDB2, CCDC7, SCAP, CTSO, CISD2, SOX7, TMEM97, SPAG7, CWF19L2, SPON1, ERI1, CLCN7, ACBD4, TDRD10, MAPKAPK3, PPM1G, GTF2H2C, GEN1, STRC, SERPINE1, HOXD1, H3C10, CCDC77, SLC17A1, LIME1, FBLN7, CREB3L4, CFAP119, ZNF107, PHLPP2, TSPAN14, DELE1, ARPC1B, IK, DMAC2L, PCDHA7, NAA60, TMEM127, PHACTR4, COMP, ZNF891, PTPRJ, SRR, CEP68, SKAP1, CARMIL1, SAT2, ARRDC1, DOCK8, NMT1, FADS1, SHBG, QSOX1, POLDIP2, NDUFAF1, MYO7A, EBF2, NIP7, GPR155, CFAP69, SKIC2, NCAPH2, ANKRD40, GPN1, CD68, PDE1A, NME6, COA8, CCDC32, ALPK3, C1GALT1, ST7L, FAM229B, WNT3, MYOZ1, RIPK3, PCNX1, CMSS1, PTPN12, CHRNB1, UMOD, NT5C2, GRAMD2A, SGSM3, STEAP2, DNAJC22, ABRAXAS1, PNKD, TYW5, UBE3B, EFS, ASB4, APH1B, TIE1, CCNYL1, WIPF1, DDX25, SGCB, MSH6, CHEK1, CRIP3, UTP15, ZNF607, VMA12, DCP2, STEAP1, PPCDC, GP2, TOP6BL, TYRO3, LGALS3, STARD7, ATP5MC1, CASR, CD46, SPMIP5, VCL, POLI, PCDHA10, HOXA11, ATAD3B, IFT70A, NARS2, ARL3, TRIM59, SNX16, LHX4, ACOT8, LTBP2, ACHE, MBOAT7, SLC9A8, AGMAT, SPATA24, COL21A1, CNOT1, TMEM184C, SCAMP2, C11orf24, ADPGK, ABCC4, SYT13, ZNF223, AQP11, SLC40A1, CHMP1A, ZNF84, HAUS8, SPDYE3, ABCB8, SNF8, ZNF714, CYP2C8, DNAJC11, ACP2, APEH, EIF3L, AGT, DNAJC9, AQP4, JKAMP, ZNF257, CHP1, STBD1, GRHL1, CASTOR1, HSPB7, PSMG4, ZNF100, NTAQ1, ABHD12, MGRN1, ARPC2, MAP3K11, CLIP3, PDCD6, ZSCAN26, TSPYL5, PXMP2, TOP3A, NUBP2, TGM2, RPS10, C4orf36, TMEM9B, PLA2G15, VXN, HOXC6, AK1, DDX5, C3orf38, PRAG1, PHOSPHO2, VASN, PPM1M, GUCY1A1, TNFSF13, RCCD1, C2orf92, CISD1, UFSP1, TMEM44, ZFYVE19, TIGD2, MVK, SIDT2, UBN1, ANKDD1B, LDAH, FKBP2, IRF6, POLR2L, MPI, FGD5, NMB, MMAB, JAM3, SLC15A2, DRC4, PNPT1, SAMM50, PRMT2IP, GNL3, CDC16, SPPL2B, LEAP2, NFU1, PPIC, KMT5A, NSUN6, PLCE1, KAT8, CBR4, UBAP1, IRAK1BP1, RABEPK, PLEKHJ1, PBLD, PON3, MAT1A, CDH16, ST13, VKORC1, ZNF708, CCNT2, GATAD1, IMMT, SPATA7, POC5, AAMDC, PBXIP1, METTL26, NELFCD, ERAP1, RGS19, YDJC, THAP3, EIF2AK4, PPP4R3B, CDKL1, CWH43, CMTM3, INTS4, DEPTOR, MTHFR, PDE5A, AQP1, EEF1AKMT2, ACTRT3, JMJD7, NIPSNAP2, POFUT4, CIAO1, MESD, ZGPAT, ABHD4, TBX2, CHAC1, ZFP1, AEBP2, TRAK1, HOXC8, LSS, MST1, SMIM22, SPG7, SMARCD1, SLC7A7, CNN2, CSNK2B, WNT9B, RCC1L, EYA4, GRB10, RASIP1, DNAAF8, H4C11, PIAS1, IFIT3, CBL, SNX32, PPP1R1C, RAB24, TSPOAP1, NEK8, TBX18, CYP51A1, LY6G5C, ASNSD1, SLC68A1, HLA-F, ABI2, MTCH2, CLDN7, ASIC1, PLCXD2, ARL17B, FOLH1, PHPT1, ABAT, GXYLT1, KIAA0040, OVOL1, CERCAM, MUL1, BTBD3, RBPMS2, PIGV, PCDHA4, GPR135, HOXA2, DMWD, ARL14EP, NAT8, KHDRBS2, ELMO3, TRANK1, RNF40, NNT, CYP2U1, DIP2B, PRSS3, HRCT1, SPAG5, GNG11, PDF, LIG3, CASTOR2, GAB2, PLA2G4B, WAC, ELOVL7, HRH1, MMP7, SCN2A, GIGYF1, OCIAD1, ZNF676, CARS2, SLC5A6, LETM2, UPF3A, ZBTB46, PRRT1, MCCD1, PROB1, ANKRD36, CCN3, STRA8, SFTA2, FBRSL1, NSF, HMGN4, RNF130, ACVR2A, CDK14, MARCHF10, NCOA7, CREB5, FES, DHX36, MLXIP, TNFSF12, ENPEP, ABT1, CLCNKA, FBLN5, PNPO, GRAPL, FAM221B, RAB42, RGL3, NME7, HP, B4GAT1, BAMBI, NECAP2
Column: 41467_2024_46132_MOESM4_ESM.xlsx-Supplementary_Data_9-Unnamed_6

Genes (318): RPS10, ARF4, GATAD1, DNAJC11, ARL14EP, YDJC, CDK2AP1, USP36, ARPC2, RAB42, ABCB8, HP, POLR2L, LEAP2, CMTM3, TMEM42, BDH2, RIPK3, PCDHA4, CREB3L4, NME7, SPMIP5, CDC16, MKKS, NELFCD, PLXNC1, ABAT, ATRAID, PDGFD, SELENOM, NAA60, AQP4, FOLH1, MST1, HOXC6, PCNX1, ASIC1, TPP1, SPATA7, ZNF100, CCDC77, AGT, TGM2, ZFYVE19, UTP15, GIMAP7, ZNF223, RNF130, FHL3, UBN1, CCDC154, EEF1AKMT2, IRF6, UBE3B, FES, PMF1, CCN3, RASIP1, WAC, ERAP1, CRIP3, MLXIP, CCNT2, GTF2H2C, GFOD1, ALDH2, ADAM15, SIDT2, ZMYND12, RNASEH2C, CHEK1, METTL26, PLEKHJ1, SFXN2, ACHE, TMEM44, CCN6, LDAH, RRP15, GP2, CBR4, FOLR1, NIPSNAP2, EYA4, DELE1, EIF3L, LYPLAL1, SYT13, NNT, ZNF318, VSIG2, CYP3A5, RAB11FIP5, PHLPP2, DCP2, PPIC, CMSS1, JMJD7, SLC5A11, GPR135, LIG3, GSDME, CTSO, RRAGD, MAP3K11, IMMT, EIF2AK4, PSMB7, SNX16, CEP68, ACOT8, H4C11, PTPRJ, WASHC3, POLI, WIPF1, ACTRT3, ELOVL7, MVK, FAM120B, SCAP, CDKL1, SSBP4, FARP2, NSG2, TNFSF13, PLCE1, ABRAXAS1, BAMBI, CBL, SLC9A8, UMOD, SAMM50, VXN, TSPYL5, TRANK1, ADPGK, MYOZ1, ERICH1, WDPCP, NCAPH2, COX4I2, FBRSL1, MESD, GNA12, GRB10, CLCNKA, ZNF7, FBLN5, ZNF607, ABI2, PXMP2, NMT1, SLC17A1, BRF1, ST7L, C3orf38, TRIM47, TOP3A, RALGAPA1, LTBP2, GNL3, PLA2G4B, RGS19, ANKRD40, ZNF107, ATL2, GRHL1, HOXD1, CWF19L2, EFS, PLCXD2, POFUT3, MEGF9, THOC7, MAT1A, CISD2, PSMG4, STEAP1, PPM1G, CCDC32, C1GALT1, MAP1B, HRH1, AQP1, CARS2, CISD1, TIE1, DNAJC18, MUL1, PDCD6, ZDHHC18, GEN1, SLC40A1, RHPN1, GNG11, SPON1, IFIT3, AAMDC, SLC22A3, MGRN1, C11orf24, PDE1A, FAF1, AGMAT, FAIM, RGL3, TMEM184C, ZNF257, GSTM1, IRAK1BP1, PIGV, TIGD2, FKBP2, BTBD3, BRSK2, MPI, HHIPL1, NSUN6, CTSK, SGSM3, CCDC7, GRAPL, MLH3, WDR41, JAM3, STARD7, CREB5, TMEM9B, DMWD, IFT70A, C4orf36, RCC1L, CLCN6, STRC, CHMP1A, SPAG7, SLC15A2, NCOA7, TRAK1, UBAP1, PROB1, LGALS3, CFAP119, RABEPK, TSPOAP1, CNN2, FAM107A, UFSP1, RAB24, UQCC1, CNOT1, LACC1, CHAC1, NFU1, SRR, GXYLT1, CASR, HOXA2, C19orf47, CYBRD1, PBLD, GNLY, AK1, TYW5, MMP7, PHOSPHO2, IRF5, CD46, FADS1, PPP1R14B, DHX36, CCNYL1, HOXA11, KIAA0040, TRPC4AP, MYO7A, LSS, TBX18, THAP3, MBOAT7, KHDRBS2, MSH6, POFUT4, ZNF84, AEBP2, HAUS8, STBD1, ANKDD1B, LNPEP, EBF2, TRIM59, BEND7, HRCT1, CLIP3, ABHD12, FGD5, ABCC4, ACVR2A, PTPN12, OCIAD1, ENPEP, CWH43, NOC3L, CDH16, CASTOR1, CYP2U1, LACTB, MTCH2, MED19, TNFSF12, PRSS3, COL21A1, DDX5, GAB2, DIRAS3, NTAQ1, SLC2A4
Column: 41467_2024_46132_MOESM4_ESM.xlsx-Supplementary_Data_11-Unnamed_1

Genes (14): STBD1, AS3MT, SKAP1, HOXC6, MRPL10, HOXC9, C19orf47, SCRN2, MAP3K10, PRR15L, PNPO, FADS1, NT5C2, HOXC8
Column: 41467_2024_46132_MOESM4_ESM.xlsx-Supplementary_Data_16-Unnamed_1

Genes (814): RASA3, RUFY3, NUDT9, ASRGL1, FLRT3, DPEP1, SLFN11, BZW2, MTHFD1, SERGEF, CLN5, HDGF, GPATCH1, TP53RK, LDHA, ISG15, TLE5, ERMP1, NAT1, COA4, MST1, MCCC1, SCO2, WDR73, MDH2, PPTC7, SIGIRR, ETF1, HNF1A, SFXN2, GBP4, ATP6V1G2, AMDHD1, NLN, FHL3, CDC23, PTGR1, GFM2, DDO, SRI, CTNNA1, ERI1, IL16, RAB24, TMED5, TWF2, UBA7, FAM120A, LRSAM1, EPHX1, PRDX1, FGL2, PYCARD, NME1, ZNG1A, DYNC1I1, GOT2, NAPRT, RHOT2, HTATIP2, SLC22A8, THEM4, TFB1M, JMJD7, ACAD10, CMC2, APBB1IP, DTD1, PKN2, LRRC20, ACE, VAC14, ABCA2, ACADM, METTL13, PPIF, CTSB, PROC, IDUA, TPMT, GIMAP1, FN3KRP, GLRX, SOAT1, LDAH, CCT6B, LCMT1, ARHGEF37, AP1S3, ALKBH7, ABCD4, TIGAR, ITGA7, ESRP2, DDC, IMPA1, IAH1, SUGP2, KRR1, ARHGEF10L, QRSL1, HGD, HDDC2, CMTR2, IFI30, RNH1, AOC1, DNM1L, GTPBP10, GPX1, CXCL14, GSTP1, OTULIN, ABCF1, HMBS, RBM47, CWF19L1, UBR1, PAIP1, NUDT14, TSTD1, ACSM2B, THNSL2, USP13, RPA2, BST1, BNIP1, PCTP, DHRS7B, UBXN2B, PTK2B, BCAR1, MTCH1, GTPBP1, PLA2G4A, C15orf40, LARS2, ZNF451, FAHD1, HAAO, UNC5CL, SLC5A9, SHMT1, PTER, ARHGAP42, RMND1, CLEC11A, SERPINB9, NUDT19, GNB3, BLTP3A, MTHFSD, MLKL, ACY3, ALDH3A2, FAM177A1, FOXK2, NUCB2, DENR, ASCC2, RNASEH2B, KCP, ACOX3, NUBPL, ZC3HAV1, CASP7, CTSH, BLOC1S5, LTA4H, PFDN2, GMPPB, RAE1, PANK4, GGA2, PZP, NLRX1, AGXT2, CHIT1, GNL3, SNX24, TLR3, NUB1, FASTKD4, CTH, ARHGEF5, CPNE6, ARK2N, WDR55, CPSF2, TAMM41, PITRM1, TCEA3, MRPL51, MBLAC1, THTPA, XPNPEP3, FMC1-LUC7L2, PUS7, NADSYN1, ATG3, PITHD1, NARS1, RMDN2, NUDT6, CRYZL1, MTHFR, MECR, NOL8, NIPSNAP3A, PGAM2, PLEKHA6, SUMF1, F12, AFG2B, SYNPO, ECI1, CAV2, LRRFIP2, EIF3H, GIMAP4, SCRN2, OAS1, UIMC1, PSMC4, STRN3, CHD8, DDX55, UAP1L1, FGD5, GPX4, BIN3, ANXA9, ETHE1, JUNB, ABCF3, FAH, SLC22A4, COQ7, MSH3, RBP1, MARK3, MTRF1, RPL31, ANXA13, TTC21B, CCAR1, MICAL3, ATF7IP, NSRP1, RMDN1, GCFC2, ACADL, INPP5B, IBA57, LIN7A, MTG2, MTFR1, VAPB, METTL15, THUMPD3, CCDC25, LIME1, BCAT1, PVR, CPNE1, PECR, COQ3, RRP15, DECR2, COL4A1, AGL, GALM, TYK2, IFT74, TREH, ATG9A, BUB3, SCIN, MYO5C, GSDMD, DPP3, CFHR3, DUSP23, MT1E, NIF3L1, NMNAT3, HSPA4, MGMT, ULK3, EIF4ENIF1, C1orf174, HLA-A, WARS1, ADCK1, MTAP, TTC27, SPATA20, LIAS, CSDC2, PTPN13, CARS1, POLI, HDDC3, FDPS, BSPRY, TTLL12, ARHGAP8, ECHDC3, ARL5A, PLGRKT, CMBL, ANKMY2, CRYL1, D2HGDH, MLX, DDT, PLIN3, FASTKD5, KAT8, ERLIN1, ZGPAT, TCP11L1, GBP2, GAS2, ENOSF1, ARL3, ARHGAP1, HEXA, PCM1, IFT56, COL16A1, XRCC1, TRAP1, CFHR1, PHYH, DYNC2H1, CFDP1, STOML2, GNB1L, ACOT11, RPP40, UBN2, KRI1, FOLH1, KLC1, ACSM3, SGTA, UBE2M, CDC16, CLCN7, HPR, GBA2, LIG4, HGH1, TMEM51, DEPTOR, EHBP1, VPS26A, VWA5A, NUDT16, CRYZ, SCYL2, EIF4G3, LZTFL1, ABLIM3, FRMD3, ARHGAP27, HEMK2, GALNT14, TMEM222, MTHFS, UNC45A, PCDH1, TMPO, LAMA5, SNX3, PPM1F, ATIC, SRBD1, UGT2A3, SLC4A4, PMF1, TRIM65, AARS2, COQ6, ALKBH4, C2CD5, CUTA, PPIL1, MTPAP, PROZ, ACBD5, CARS2, SCD5, PDXDC1, TBCA, VWA8, PLBD1, DHX58, CEP135, CEP170B, MSH6, KHK, ZMYM2, LGALS8, ENTPD5, SFXN4, MSH2, HKDC1, WDR72, PYGB, TRMT11, XYLB, LRBA, GDPGP1, TMEM41B, SLC6A19, MPHOSPH6, NUDT2, SLC7A6OS, PON2, BTN3A3, TANC1, NANS, APOL3, CES1, CAPN15, GSTM2, FHL5, IKBIP, MMAA, MCEE, PSMD9, COX11, TATDN3, CBR1, TRIM5, CLEC14A, MRPS31, HPS5, FBP1, MAN2B2, CYP27A1, ACOT4, ADH1B, GSTT2B, CUL5, VASN, SMG9, GSTA1, AGA, MX1, MAP4K4, CRMP1, MXRA7, TMEM177, TEFM, TRMT61B, SH3PXD2B, EI24, DNAJB6, PHYHD1, PODN, GEMIN6, IDNK, FPGT, NDUFAF6, PMM2, ING3, POSTN, ADGRG1, DNAJB12, GART, ACAD8, LOXL2, DDX42, AMACR, FARSB, UVSSA, ELMO3, SBSPON, NUP50, AAMDC, IMPA2, NQO2, KLHDC7A, KIF16B, NT5C3B, TMEM68, FCN2, CBR3, KIFBP, ARHGDIA, ZFP64, ECI2, PNPO, SNRNP70, FCER1G, IGSF8, DEPDC5, UCHL1, TARS1, DHRS1, EIF2AK4, NFKBIB, SAFB2, PDF, SSB, RETSAT, PARP12, ADHFE1, MMAB, ANAPC1, GALC, CSDE1, FERMT1, MYH9, DHRS4, ARL6IP5, MRPL40, GPX8, ZC3H15, DHTKD1, TP53I11, RLIG1, BHMT2, AFMID, TIMM22, HNMT, REL, COMT, CRYBB3, GPX7, SERPINC1, SH3YL1, CPA3, GCDH, NR2F2, TBCK, HERC4, NHEJ1, CSE1L, ATM, DENND2D, MIER1, ACTR1B, WIPF1, ERAP2, WDSUB1, HEBP1, F11, LDHD, ARL2, MPST, CMPK1, EFNB2, ATXN3, HLA-DRB5, FDXR, SAT2, TRNT1, PRKCA, FOXRED1, MAP1S, ARHGAP21, MPHOSPH8, DST, BET1L, CPT2, HIBADH, CDC42EP5, SLC6A13, PPP1R12C, SRD5A3, MACROD2, ASPH, PDSS1, SUN1, AKR1A1, MRI1, NIBAN2, ST13, IPO4, SCRN3, PLA2G4F, DENND3, AKAP7, NAAA, S100A13, LYPLAL1, NDUFV3, ALDH7A1, STX2, GSTM1, AKAP12, GBE1, ACSM2A, ACADS, PTPN18, NQO1, CINP, TXN, VARS2, CHMP3, GSTM3, B4GAT1, SERPINE1, RILPL1, TAP2, SMTNL2, FASN, GPALPP1, TSPO, WDR1, CYB5R3, CHD3, CASP9, DUSP11, NDUFAF1, BKGD, PNP, KRT18, IGFALS, ALDH1B1, CARD19, SMPDL3A, ALDH18A1, ENSA, DMXL1, SCAMP2, NID1, TIPE2, SYVN1, CHMP4C, RWDD1, TRIM16, SH3BP2, ASPG, FUCA2, TMA16, PPP1R21, AAK1, TRIOBP, RPP25, NT5C3A, ECM1, COASY, RDH11, CSTB, LYRM9, MTERF4, GCAT, IFIT5, REPIN1, MAP4, C4orf33, FIBP, TPK1, MEAK7, TAB1, ITPA, ACY1, CYP4F3, GTF2H4, APOL2, STARD5, PSMD5, ANXA4, HLA-E, APIP, SCUBE3, PPM1A, HRG, HBG2, SLC16A4, CCDC127, TOR4A, KANK2, SLC33A1, TPD52, EXOSC10, HP, MANBA, APOBR, PDSS2, UBAP1, PDIA4, FBXO2, ENPEP, MTA2, PTPRE, TRIM4, RPL18A, PRMT1, ADAM9, HACL1, HLTF, C6orf47, PTPN6, THSD4, NEDD8-MDP1, RBM28, PCP4, UGDH, WWC2, ATL2, HLA-DPB1, PDCD5, LPXN, ARHGAP26, CKM, PTPRD, GSTM4, C3orf38, PNKD, GOLGA3, TGFB1, IFT38, ACSM5, L2HGDH, KIAA1191, NIPSNAP1, HPD, ANXA5, PGM2L1, SAFB, NAGK, HLA-B, TMED8, AGPAT2, FGA, ZFAND1, ADH1C, RTN3, SLIT2, UCHL3, CD151, UGT3A1, GNAS, SNRPD3, ERAP1, INHBE, MPG, AKR1C2, ACAN, CHMP1A, GFM1, NADK2, COG5, CYP4F2, FARP1, TSLIG3C, MRPL1, IGLL5, DYNC1LI2, SORBS1, CMC1, ARB2A, RABEPK, ABHD11, DDX20, KLHDC4, ADA, DTYMK, PPIL3, HIBCH, ALDH6A1, ACOT2, HDHD2, PARP10, SLC2A9, POGLUT1, NTAN1, NAPSA, FCN3, PRKCZ, SDR39U1, DMGDH, ADGRE5, AKR1C1, PRCC, ECH1, PPIE, NFU1, GLMP, MRPL12, TCAF2, PARVB, PHKG2, PROM2, PHGDH, TIMMDC1, NMRAL1, ENPP4, ABCC2, EPHX2, PPID, NTPCR, NDUFA12, FMO4, KCTD1, ALDH5A1, LYRM2, UBE4A, KYNU, NUDCD1, L3HYPDH, DIP2B, SYTL2, PRPF19, METTL2B, NDE1, FAAH, CLP1
Column: 41467_2024_46132_MOESM4_ESM.xlsx-Supplementary_Data_21-Unnamed_1

Genes (96): NUDT2, LRRFIP2, METTL15, DPEP1, MECR, MST1, RMDN2, SLC6A13, HLA-B, COMT, NDUFAF6, FOLH1, RTN3, FHL3, SLC22A4, ADH1C, ERAP2, INPP5B, KLC1, HPR, GNL3, ADHFE1, DDX55, LDAH, CASP9, CMTR2, BTN3A3, NQO1, HLA-DRB5, FIBP, HLA-A, PSMD5, FGD5, SLC5A9, PMF1, HLA-E, DNAJB12, GTPBP10, TRIOBP, MRPS31, DENND3, ARL3, GPX7, EIF2AK4, HNF1A, MLX, UNC45A, RHOT2, DIP2B, GIMAP4, CLP1, JMJD7, EIF4ENIF1, ACE, SUN1, SAT2, APOL3, CYP4F2, HIBCH, SNX24, NUB1, ACADM, WDR55, HAAO, VAC14, ULK3, RPP25, ACADL, C6orf47, CD151, AAMDC, PSMD9, ERAP1, CHMP1A, ACAD10, ENPEP, FHL5, PKN2, TRMT11, ZNG1A, LIME1, KAT8, MMAB, SCRN2, MANBA, C15orf40, ANXA9, ACTR1B, STOML2, CFDP1, NUCB2, SFXN2, GPX1, RABEPK, TRIM65, METTL13
Column: 41467_2024_46132_MOESM4_ESM.xlsx-Supplementary_Data_22-Unnamed_1; 41467_2024_46132_MOESM4_ESM.xlsx-Supplementary_Data_23-Unnamed_3; 41467_2024_46132_MOESM4_ESM.xlsx-Supplementary_Data_23-Unnamed_5

Paper: PMC10950894
